Gene lists read by software from the paper's tables and supplementary files (Rummagene). Names were converted to human gene symbols, whatever the organism studied; row order is not kept.

Genes (56): ACACA, AKT1, AKT1S1, ALDH1A1, ALK, AR, ATF2, BAX, BCL2, BIRC5, CASP3, CASP6, CASP7, CCNA2, CCNB1, CDH1, CFL1, CYCS, DEPTOR, DIABLO, EGFR, EIF4EBP1, ERBB2, FADD, FRS2, FYN, GSK3A, KDR, KIT, LCK, MAP3K5, MAPK14, MARCKS, MKI67, NFKBIA, NOTCH1, NPM1, NR3C1, PARP1, PDGFRB, PLCG1, PRKAB1, PRKCD, PTK2, RET, RPS6KA2, RPS6KA5, SHC1, SMAD2, SPP1, SPTAN1, STAT1, STAT3, STK11, TSC2, VAV3
Column: Data_Sheet_1.docx-4-Unnamed_0
Caption: local ethics committees for human subject studies as recommended by the Declaration of Helsinki (**Supplementary Table S1**)  Click here for additional data file

Genes (23): AKT1S1, ARAF, ATF2, BMI1, CASP3, CFL1, CRKL, EIF4EBP1, ERBB2, JAK1, MAPK14, MTOR, NOTCH1, NR3C1, PTEN, PTGS2, RPS6KA1, RPS6KA5, STAT3, STK11, TNFSF11, VIM, XIAP
Column: Data_Sheet_1.docx-5-Unnamed_0
Caption: local ethics committees for human subject studies as recommended by the Declaration of Helsinki (**Supplementary Table S1**)  Click here for additional data file

Genes (16): AKT1, BAD, BAK1, BAX, BCL2, BCL2L1, CASP3, CASP6, CASP7, CASP9, CYCS, FADD, NFKBIA, PRKACA, TP53, XIAP
Column: fphys-12-745032.nxml--Gene_ID
Caption: nonresponsive groups (Table 3). By contrast, the minor allele of the SNPs rs6196 and rs860**4**  List of endpoints of the apoptosis pathway included in the RPPA array and of their fold changes in erythroid cells expanded with and without Dex either from adult blood or cord bloodFC -Dex/+DexAKT1BADBAKBAXBCL2BCL2L1CASP3CASP6CASP7CASP9CYCSFADDNFKBIATP53PRKACAXIAP

Paper: PMC8549833
